Paper: PMC3517122
Source: Rummagene, which extracts columns of genes from supplementary tables. Genes are given as human symbols even where the study used another organism, and not in the table's order.

Column: v1.xml-Table_1-Unnamed_0
Genes (19): CDC20, CDT1, CSRNP1, CYP1B1, DDX60, EIF1AY, ENTPD1, IFI44, IFI44L, IFIT1, IFIT3, KLRC1, OAS3, RAB31, RPS4Y1, RSAD2, TST, UBE2C, XAF1
